Paper: PMC10082524
Source: Rummagene, which extracts columns of genes from supplementary tables. Genes are given as human symbols even where the study used another organism, and not in the table's order.

Column: 40001_2023_Article_1112.nxml--Disease_gene
Caption: In this study, a total of **1**  Carrier rates of pathogenic genes for each target disease in the 320 subjects who underwent ECSGJB212ATP7BCYP21A2SMN1PAH2HBA1/HBA21MMACHCFMR1
Genes (7): FMR1, GJB2, MMACHC, ATP7B, CYP21A2, SMN1, PAH
